Source: Rummagene, which extracts columns of genes from supplementary tables. Genes are given as human symbols even where the study used another organism, and not in the table's order.

Genes (23): ATXN7, SDCCAG8, UGT2B4, GIGYF2, SP4, GATAD2A, DNAH10, PLCH2, CDIP1, SEC23A, PTPRF, SPON1, PLCL2, FURIN, FOXO6, FANCA, TSNARE1, RBM6, H2AC6, PPP1R13B, HSD17B11, SYNGAP1, NEK4
Column: fnut-11-1415132.nxml-Table_1-Symbol; Table_1.xlsx-Table_S3-Unnamed_13

Genes (357): DBNDD1, TCTA, NRBP1, MAN2A2, KHK, WDR46, NME6, MRPL33, VPS52, BTN3A3, IP6K2, UQCC2, NDUFA6, MRTFA, MAN2A1, HSD17B13, THOC7, SEPTIN12, WDR6, ATP6V0A2, RIT1, MAPKAPK3, RPS18, NEK4, TM6SF2, ATP6V0B, CYP2D6, ACSF3, WDR82, CPNE7, POC1A, PJA2, ADAM15, CCDC24, TSNARE1, ITPR3, HYAL3, RRP9, CGREF1, ITIH3, SLC26A6, GPLD1, CKB, PYGO2, RNF220, GMIP, DDX55, CHMP1A, UBA7, SUGP1, FANCA, PRKCD, MST1R, RBM5, FES, MCHR1, DAP3, BTN2A1, TRPS1, PCCB, GNL3, SPG7, UBQLN4, H1-6, HDGFL3, SPATA24, NCKIPSD, CDC20, TMX2, SLC4A1AP, TMEM79, EFNA1, ASPG, RFXANK, VASN, CDT1, IGIP, APEH, SYT11, CCDC51, CXXC5, PRSS16, TRAPPC2L, DOCK7, ZNF276, EIF5, ATRAID, DCST1, COA8, INKA1, KCNJ13, SMDT1, UCN2, TKT, EIF2B1, L3MBTL2, HCN3, LEMD2, BTN2A2, ARTN, GPX1, SLC22A31, NMB, ATXN7, RCCD1, CYSTM1, UGT2B4, RILPL1, CCDC71, MSRA, ZBTB9, TDRD9, SRPK2, ZSCAN2, PUS7, RNF123, NUDT16L1, CDK2AP1, C3orf62, ITIH4, CCDC134, PBRM1, ZNF391, ZNF14, GLT8D1, COPB1, PPP1R13B, CTNND1, PMVK, GCKR, MIA2, SLC25A17, DHCR7, XRCC6, ZNF500, PHETA2, CHADL, NDUFA13, ZBTB22, SEMA3F, SELENOH, SCAMP3, RPL13, GTF2H3, YY1AP1, CAMKV, DEF8, IPO13, DNAH11, KLC1, SHISA5, BORCS8, PDE3B, HMOX2, ATP5MJ, LIPC, SNORC, ARIH2, DNAJB7, SYNGAP1, ZNF184, DAXX, THEM6, AFF1, DNAH10, MC1R, GBA1, NT5DC2, CDK10, C12orf42, QRICH1, MGRN1, ZDHHC5, ACO2, BSN, GDPGP1, H2AC6, CORO7, NAA80, SNX17, SMG5, WBP2NL, ZFYVE21, SP4, SLC4A4, STAB1, ST3GAL3, CBFA2T3, SEPTIN3, FURIN, SPATA33, ITIH1, ERMAP, CILP2, UBA52, PBXIP1, ANKS3, TRIM38, USP4, TCF4, NPAS3, ATP13A1, MST1, MUSTN1, TIE1, ELOVL1, VPS9D1, STIMATE-MUSTN1, ZNF778, ZNF664, WDR73, AKAP6, ADAM10, GPN1, KLHL8, HYI, H2BC12, BAP1, DNAJA3, MUC1, CDH15, TMA7, TSSK6, SULT1B1, PAQR6, MAU2, H2BC11, ADGRB1, IFT172, TRAPPC6B, AMT, CDC25A, XPNPEP3, SLC5A6, MED8, BTN3A2, CUTA, NUDT9, DNAH1, NICN1, RRAS2, DNAAF8, H1-2, SEC23A, GLYCTK, PROB1, PTPRF, PPM1M, BAK1, MON1A, ENTREP3, HYAL1, TRAIP, SPIRE2, RBX1, HEMK1, PMM1, ZBTB7B, ABT1, KLHDC8B, LPAR2, FOXO6, CSDC2, POLR3H, TEF, TNFRSF13C, XRCC3, TRMT61A, CCDC92, SPATA2L, RASSF1, PPM1G, GNAI2, STIMATE, EP300, DCST2, PHF7, ZNF322, MARK3, ALPK3, P4HTM, DPEP1, GLMP, TTC24, TCTN2, DESI1, ZNF589, DAG1, GOLGA6L4, TRIM54, KRTCAP3, RBKS, PEX10, UBALD1, BAG5, CDIP1, TCF25, DALRD3, ZC3H7B, GATAD2A, SSR2, KIFC1, KIF26A, PBX4, ADAMTSL3, ALAS1, SPCS1, GALNS, CAD, SDCCAG8, IP6K1, ZNF101, GIGYF2, MSTO1, HMGN4, YJEFN3, RBM6, H2BC5, SZT2, DNAJC18, TAPBP, HSD17B11, UBE2D2, SEC11A, NAGA, UNC45A, NCAN, MEI1, CENPM, GMPPB, PCDHA9, SFMBT1, UQCC5, CEP170, PLCH2, BTN3A1, ZNF592, CUL9, TREX1, H4C8, HAPLN4, SNU13, PAM16, PCLO, SLC25A44, PLCL2, SEMA3G, RFT1, DRC4, IFRD2, SPARCL1, ANKRD11, MTX1, THBS3, RANGAP1, NMRAL1, ATRIP
Column: Table_1.xlsx-Table_S5-Unnamed_1

Genes (359): LIPC, BTN2A1, MAPKAPK3, RBX1, SHISA5, SDCCAG8, ATP6V0A2, IFRD2, ANKRD11, ZNF592, H2AC6, SUGP1, HEMK1, THBS3, THEM6, QRICH1, SLC4A4, CILP2, BSN, SPATA33, NDUFA13, CKB, GIGYF2, WDR46, MIA2, ZNF101, TRAPPC2L, ADAM15, ATP5MJ, ZNF276, UBE2D2, H1-2, NMB, WDR73, RBM5, UQCC2, HYAL1, PCLO, TUBB3, POLR3H, TSSK6, DHCR7, GPN1, CUL9, RIT1, TAPBP, ZNF664, NCKIPSD, HMOX2, PDE3B, ARIH2, DNAH10, BAK1, PLCL2, NT5DC2, RCCD1, BTN3A3, SPON1, DEF8, UBQLN4, TKT, MEF2B, DDX55, RPS18, SELENOH, DNAJC18, TSNARE1, UGT2B4, KLHDC8B, HDGFL3, MCHR1, PHETA2, TRPS1, FURIN, GMIP, TDRD9, BAG5, SEMA3G, PTPRF, TRAPPC6B, STIMATE-MUSTN1, SLC25A44, DNAH11, ALPK3, ABT1, CSDC2, CHADL, UBA52, ADAM10, FOXO6, ZNF322, KHK, HMGN4, SSR2, KLHL8, C12orf42, PPM1M, GLMP, NUDT16L1, TRMT61A, PCDHA9, PEX10, APEH, KRTCAP3, SLC25A17, NICN1, CUTA, XPNPEP3, DOCK7, RRAS2, POC1A, PUS7, RFXANK, NAGA, DNAJB7, HYAL3, TM6SF2, GOLGA6L4, NME6, MRTFA, ST3GAL3, BTN3A2, PHF7, CCDC51, ASPG, BAP1, SLC22A31, HCN3, SPARCL1, ATXN7, ZBTB9, ITIH3, NEK4, WDR82, SRPK2, HSD17B13, PBX4, PMM1, MON1A, TRIM38, MSRA, RPL13, CEP170, IFT172, SMG5, SEC23A, GPX1, ZNF391, CAMKV, AKAP6, MAU2, IP6K2, YJEFN3, GCKR, DAP3, COA8, KIF26A, UBALD1, PBRM1, MAN2A2, HYI, DPEP1, EIF2B1, YY1AP1, SYT11, C3orf62, MST1R, EIF5, IP6K1, PBXIP1, PAM16, CAD, TNFRSF13C, CCDC134, CDT1, CDC25A, SULT1B1, RANGAP1, ITIH4, SMDT1, PPP1R13B, ZNF14, XRCC6, TMA7, CYP2D6, AFF1, MED8, EFNA1, SP4, CXXC5, ZBTB22, PAQR6, ZNF589, HAPLN4, HSD17B11, MST1, TLR9, EP300, GPLD1, ARTN, VPS9D1, DAXX, ALAS1, TEF, H2BC5, ATP13A1, BORCS8, DNAH1, ATP6V0B, GMPPB, SCAMP3, ATRIP, NRBP1, CORO7, P4HTM, H1-6, KCNJ13, MSTO1, GALNS, TMEM79, ZFYVE21, DNAJA3, NPAS3, GDPGP1, SLC5A6, CCDC24, DAG1, CPNE7, SPCS1, INKA1, RASSF1, PLCH2, PROB1, XRCC3, TCF4, MARK3, GNAI2, CYSTM1, RNF123, RRP9, SPG7, BTN2A2, RBM6, TCTN2, ELOVL1, GLYCTK, PRSS16, CCDC92, MRPL33, ZDHHC5, TCTA, RFLNA, ERMAP, SEMA3F, SFMBT1, UQCC5, ENTREP3, SNU13, ADAMTSL3, SLC4A1AP, IGIP, MUC1, SPATA2L, BTN3A1, H2BC12, SPATA24, VPS52, MEI1, STAB1, ZNF184, SNX17, GLT8D1, MGRN1, H2BC11, SLC26A6, NCAN, CDIP1, SPIRE2, DCST1, TRIM54, TREX1, ADGRB1, LEMD2, TMX2, ZSCAN2, TRAIP, VASN, KLC1, MAN2A1, SZT2, USP4, GBA1, CDC20, DRC4, SEC11A, ZBTB7B, PYGO2, ANKS3, CGREF1, RNF220, KIFC1, GTF2H3, ACSF3, ITPR3, CDH15, NDUFA6, STIMATE, ACO2, ITIH1, ZNF778, WBP2NL, GATAD2A, MUSTN1, WDR6, DNAAF8, PPM1G, CHMP1A, PJA2, FANCA, DCST2, UCN2, MTX1, CDK2AP1, ATRAID, CDK10, SYNGAP1, NUDT9, PCCB, CTNND1, GNL3, L3MBTL2, CCDC71, TTC24, CBFA2T3, RFT1, ZC3H7B, NMRAL1, ZNF500, IPO13, DALRD3, COPB1, DBNDD1, PRKCD, H4C8, THOC7, RBKS, UNC45A, UBA7, AMT, TIE1, RILPL1, LPAR2, CENPM, MC1R, TCF25, PMVK, FES, SNORC, DESI1
Column: Table_1.xlsx-Table_S5-Unnamed_3

Genes (26): CDIP1, AKAP6, FOXO6, PPP1R13B, PTPRF, RBM6, GIGYF2, HSD17B11, GCKR, FURIN, UGT2B4, FANCA, H2AC6, NPAS3, ATXN7, DNAH10, SP4, TSNARE1, GATAD2A, SEC23A, PLCL2, C12orf42, SDCCAG8, PLCH2, NEK4, SYNGAP1
Column: Table_1.xlsx-Table_S6-Table_S6_Gene_Expression_Heatmap_Across_Multiple_Tissues_Highlighting_Brain-Related_Expression_Patterns; Table_1.xlsx-Table_S6-Unnamed_1

Genes (95): RBM6, SYNGAP1, ZDHHC5, DNAJB7, PLCL2, SUGP1, GLYCTK, MUSTN1, NCKIPSD, STIMATE, SPCS1, CDC20, ZC3H7B, ZNF664, PHF7, MST1, ATXN7, GMIP, NICN1, TCF4, MRPL33, PCLO, GNL3, KCNJ13, YY1AP1, SZT2, SLC4A4, C3orf62, TRPS1, NEK4, FOXO6, MSRA, BAG5, SSR2, ZNF592, GATAD2A, SELENOH, XRCC3, FES, CCDC92, FURIN, TAPBP, TSNARE1, ZFYVE21, ZBTB7B, USP4, PBRM1, TRAIP, WDR73, SRPK2, ALAS1, KLHDC8B, DNAJA3, UQCC5, IP6K2, ZBTB9, PCCB, HYI, APEH, PPP1R13B, DHCR7, PDE3B, BSN, CENPM, CDIP1, STAB1, RANGAP1, RRAS2, DAXX, KIFC1, COA8, RNF123, CTNND1, GLT8D1, MAU2, STIMATE-MUSTN1, MON1A, SFMBT1, TRMT61A, CAMKV, CUL9, TMX2, MST1R, KLC1, ITIH4, DOCK7, ZBTB22, NT5DC2, GCKR, NMB, RBM5, ITIH1, RBKS, ITIH3, SP4
Column: Table_1.xlsx-Table_S8-Table_S8_Genes_Significantly_Associated_with_the_Genetic_Relationship_between_25OHD_and_SCZ

Genes (96): TRAIP, SZT2, CENPM, APEH, PDE3B, STIMATE-MUSTN1, RBM5, ATXN7, NT5DC2, ZNF592, GCKR, RBM6, SELENOH, DAXX, STIMATE, BSN, ZFYVE21, IP6K2, MAU2, TRMT61A, CUL9, USP4, HYI, KLHDC8B, PCCB, PHF7, ALAS1, UQCC5, XRCC3, FOXO6, NICN1, SPCS1, CDIP1, RRAS2, NCKIPSD, ZDHHC5, GMIP, SUGP1, PBRM1, MST1, ITIH3, TRPS1, PLCL2, CAMKV, MSRA, ZNF664, TMX2, KLC1, MON1A, PCLO, BAG5, ZC3H7B, SLC4A4, NMB, STAB1, NEK4, FES, FURIN, DHCR7, ZBTB9, SP4, MUSTN1, SFMBT1, ZBTB7B, ITIH4, DOCK7, ITIH1, YY1AP1, GNL3, SYNGAP1, COA8, KIFC1, TCF4, RNF123, CDC20, WDR73, CCDC92, PPP1R13B, TAPBP, GLYCTK, RBKS, TLR9, MRPL33, MST1R, GLT8D1, ZBTB22, GATAD2A, KCNJ13, DNAJB7, TSNARE1, CTNND1, SRPK2, C3orf62, RANGAP1, DNAJA3, SSR2
Column: Table_1.xlsx-Table_S8-Unnamed_10

Genes (93): DHCR7, SYNGAP1, TRPS1, SZT2, PCCB, ZDHHC5, GLT8D1, ITIH3, APEH, GNL3, KCNJ13, DAXX, PBRM1, NMB, STAB1, SRPK2, XRCC3, RNF123, CCDC92, CENPM, TLR9, RANGAP1, YY1AP1, CUL9, FURIN, RBM6, MRPL33, MON1A, PCLO, KLC1, TMX2, TSNARE1, SUGP1, ZNF664, TRAIP, BSN, SP4, CTNND1, ITIH1, SFMBT1, MUSTN1, NICN1, RBKS, GMIP, MAU2, USP4, NEK4, KLHDC8B, CDC20, SSR2, PHF7, ITIH4, IP6K2, FOXO6, SELENOH, GLYCTK, MSRA, CAMKV, COA8, C3orf62, PLCL2, TRMT61A, CDIP1, GATAD2A, BAG5, PPP1R13B, GCKR, DNAJA3, RRAS2, UQCC5, ZBTB22, WDR73, DNAJB7, ATXN7, FES, ZNF592, NT5DC2, SPCS1, PDE3B, TCF4, TAPBP, MST1, SLC4A4, RBM5, STIMATE, KIFC1, MST1R, ZC3H7B, NCKIPSD, ZFYVE21, DOCK7, ZBTB7B, ALAS1
Column: Table_1.xlsx-Table_S9-Table_S9_Gene_Expression_Levels_Across_54_Human_Tissues; Table_1.xlsx-Table_S9-Unnamed_1

Paper: PMC11671254
